Source: Rummagene, which extracts columns of genes from supplementary tables. Genes are given as human symbols even where the study used another organism, and not in the table's order.

Genes (1541): AAAS AAR2 AATF ABCD3 ABCE1 ABCF1 ABCF2 ABCF3 ABT1 ACAA1 ACACA ACBD3 ACLY ACOT8 ACSL3 ACTN1 ACTN4 ADAR ADD1 ADD2 ADH5 ADNP ADNP2 AFAP1 AFF4 AGAP3 AGL AGO2 AGPS AGRN AHCTF1 AHCY AHDC1 AIF1L AIMP1 AIMP2 AKAP8 ALDH18A1 ALDOA ALG13 ALMS1 ALYREF AMOT ANAPC10 ANAPC16 ANAPC5 ANK3 ANLN ANXA2 ANXA6 AP1M1 AP2A1 AP2A2 AP2B1 AP2M1 AP2S1 AP3B1 AP3D1 AP3M1 AP3S1 AP3S2 APEX1 API5 APLP2 APOBEC3H AQR ARCN1 ARF1 ARF4 ARID2 ARL6IP5 ARPC2 ARPC3 ARPC4 ARRB2 ASCC1 ASCC2 ASCC3 ASF1A ASH2L ASPH ATAD1 ATAD5 ATF3 ATM ATRX ATXN10 ATXN2 AUP1 AURKAIP1 AURKB B3GALT4 BACC1 BAG2 BAG3 BAHD1 BANF1 BARD1 BAZ1A BAZ1B BAZ2A BAZ2B BBX BCAP31 BCAS2 BCCIP BCL7C BCOR BEND3 BEND7 BIRC5 BLM BMI1 BMS1 BOLA2 BOP1 BPTF BRCA1 BRCA2 BRD1 BRD2 BRD3 BRD4 BRD7 BRD8 BRD9 BRPF1 BRPF3 BRWD1 BRWD3 BTAF1 BTF3 BUB3 BUD13 BUD31 C19orf53 C2CD5 CAAP1 CALD1 CALM3 CALR CALU CAND1 CAND2 CAP1 CAP2 CAPZB CASC3 CBLL1 CBR1 CBX1 CBX2 CBX3 CBX4 CBX5 CBX8 CCAR1 CCAR2 CCDC59 CCDC88A CCDC88C CCDC9 CCN1 CCN6 CCNB1 CCNK CCNL1 CCNL2 CCNT1 CCP110 CCT6A CDC16 CDC20 CDC23 CDC27 CDC37 CDC40 CDC42 CDC42BPA CDC42BPB CDC5L CDC6 CDC7 CDC73 CDCA2 CDCA5 CDCA7 CDK1 CDK12 CDK13 CDK4 CDK9 CDYL CEBPZ CECR2 CELF1 CENPB CENPC CENPQ CENPU CENPV CEP44 CEP70 CEP85 CETN2 CFB CHAF1A CHAF1B CHD1 CHD1L CHD2 CHD3 CHD4 CHD5 CHD6 CHD7 CHD8 CHD9 CHERP CHID1 CHTOP CINP CIRBP CIRSR CISD1 CIZ1 CLIC1 CLIC4 CLINT1 CLK1 CLK2 CLK3 CLK4 CLPB CMTR1 CNBP CNN3 CNOT1 CNOT2 CNOT3 CNOT7 CNOT9 COBL COIL COL4A5 COPA COPB1 COPB2 COPE COPG1 COPG2 COPRS COPS4 COPZ1 CORO7 CPNE1 CPNE3 CPSF1 CPSF2 CPSF3 CPSF4 CPSF6 CPSF7 CPT1A CPVL CRACD CSDE1 CSE1L CSN2 CSNK2B CSRP1 CSRP2 CSTF1 CSTF2 CSTF3 CTBP1 CTBP2 CTCF CTR9 CTSV CUL3 CUL4A CUL4B CWC15 CWC22 CWC25 CWC27 CWF19L1 CXXC1 DACH1 DAG1 DAPK3 DAXX DBF4 DBNL DCAF1 DCAF7 DCD DCLK1 DCP1B DCTN1 DCTN2 DCTN3 DCTN4 DCTN5 DCTN6 DCUN1D5 DDB1 DDOST DDX1 DDX10 DDX17 DDX18 DDX20 DDX21 DDX23 DDX24 DDX27 DDX28 DDX31 DDX3X DDX41 DDX42 DDX46 DDX47 DDX49 DDX5 DDX50 DDX51 DDX52 DDX54 DDX55 DDX56 DDX6 DEK DENR DHCR7 DHX15 DHX16 DHX29 DHX30 DHX33 DHX35 DHX36 DHX37 DHX38 DHX40 DHX57 DHX8 DHX9 DIDO1 DIS3 DKC1 DLG3 DMAP1 DNM2 DPM1 DPY30 DR1 DRG1 DRG2 DSC2 DSC3 DSG1 DSG2 DTX3L DUS3L DYNC2I1 DYNC2I2 DZIP3 E2F6 E2F7 EBNA1BP2 EDC4 EDF1 EED EEF1A1 EEF1B2 EEF1D EEF1G EEF2 EEFSEC EFEMP1 EFHD2 EHD4 EHMT1 EHMT2 EI24 ELAVL1 ELOA ELOB ELOC ELP1 EMC1 EMC10 EMC2 EMC7 EMC8 EMD ENAH ENY2 EP300 EP400 EPPK1 EPS8 ERCC2 ERCC3 ERCC6 ERH ERVMER34-1 ESCO2 ESF1 ESRP2 ESRRA ESS2 ESYT1 ESYT2 ETFB EWSR1 EXD2 EXOC1 EXOC2 EXOC4 EXOC6 EXOC7 EXOC8 EZH2 FABP5 FAF2 FANCI FARP1 FAS FAT1 FBLL1 FBLN2 FBXW11 FCF1 FEN1 FHL1 FIG4 FKBP3 FKBP4 FKBP8 FLII FLNA FLNB FLNC FLOT1 FLOT2 FMNL2 FMOD FMR1 FN1 FRG1 FSCN1 FUBP1 FUBP3 FUS FXR1 FXR2 FYRD1 FYTTD1 G3BP1 G3BP2 GALK1 GANAB GAR1 GATD1 GCN1 GFPT1 GID8 GLE1 GLRX3 GLYR1 GNA11 GNA13 GNAI1 GNAI2 GNAI3 GNL3 GNL3L GOPC GOSR1 GPC1 GPC4 GPC6 GPKOW GPRASP2 GRB2 GRSF1 GRWD1 GSTM3 GSTO1 GSTP1 GTF2B GTF2I GTPBP4 GTSE1 GYS1 GZF1 H1-0 H1-10 H2AC25 H2AX H2AZ2 HACD3 HAUS1 HAX1 HBB HBS1L HCFC1 HDAC1 HDAC2 HDAC6 HDGF HDX HELLS HELZ HELZ2 HERC2 HERC5 HIC2 HIRA HK1 HLTF HM13 HMGA1 HMGA2 HMGB1 HMGB2 HMGN1 HMGN2 HMGN3 HMGN4 HMOX2 HNRNPC HNRNPD HNRNPF HNRNPK HNRNPL HNRNPM HNRNPR HNRNPU HPRT1 HSD17B10 HSDL2 HUWE1 HYOU1 ICE1 IGF2R IKBIP IKBKG ILF2 ILF3 ILK ILKAP IMP3 IMP4 ING4 ING5 INO80 INTS12 INTS5 IPO4 IPO5 IPO7 IPO8 IQCB1 IRS4 ISY1 ITGAM ITIH4 ITPR3 IVNS1ABP IWS1 JADE1 JADE3 JAK1 JPH1 JUN KANK1 KANK2 KAT2A KAT5 KAT6A KAT6B KAT7 KCTD2 KCTD5 KDM1A KDM1B KDM2A KDM2B KDM5A KDM5B KEAP1 KHSRP KIF11 KIF14 KIF22 KIF23 KIF27 KIF2A KIF2C KIF4A KIF5B KIFC1 KIN KLC1 KLHL7 KMT2A KMT2B KNOP1 KPNB1 KPRP KRI1 KRR1 KTN1 LAMA3 LARP1 LARP4 LARP7 LASP1 LBR LCORL LDHA LDHB LEMD2 LEMD3 LENG8 LEO1 LIMA1 LIMS1 LIN7C LLPH LMAN1 LMAN2 LMNA LMNB1 LMNB2 LMO7 LOXL1 LRCH2 LRCH3 LRIF1 LRWD1 LSG1 LSM10 LSM11 LSM12 LSM2 LSM3 LSM4 LSM5 LSM6 LSM7 LSM8 LTBP1 LTN1 LTV1 LUC7L LUZP1 LYAR LZTS2 MACF1 MAEA MAGT1 MAK16 MAP1B MAP2 MAP4 MAP7 MAP9 MARK2 MARK3 MATR3 MAX MAZ MBD1 MBD2 MBD3 MBD4 MBNL1 MCM10 MCM2 MCM3 MCM3AP MCM4 MCM5 MCM6 MCM7 MCRS1 MCTS1 MDC1 MDN1 MEAF6 MECP2 MED14 MED17 MED19 MED4 MEN1 MEPCE MFAP1 MFGE8 MGAT1 MGST1 MGST3 MICOS13 MIF MISP3 MKLN1 MKRN2 MLEC MLF1 MLF2 MLH1 MLLT1 MLLT3 MMGT1 MMS19 MOB2 MOGS MORC2 MORC3 MORC4 MOV10 MPDZ MPHOSPH10 MPRIP MRE11 MRGBP MRTO4 MSH2 MSH3 MSH6 MSI2 MSL1 MTA1 MTA2 MTA3 MTCL2 MTDH MTF2 MTMR1 MTPN MTREX MTX1 MTX2 MYCBP MYEF2 MYH14 MYL3 MYL6 MYL6B MYLK MYO19 MYO1B MYO1C MYO1D MYO1E MYO5A MYO5B MYO5C MYO6 MZT2A NAA10 NAA15 NAA40 NACC1 NASP NAT10 NBN NCBP1 NCBP2 NCBP3 NCLN NCOR1 NDC1 NDE1 NDNF NEDD8 NEFL NELFA NELFE NET1 NEXN NF1 NFIL3 NFXL1 NGDN NHP2 NIP7 NIPBL NKAP NKRF NKTR NLE1 NLRX1 NME2 NMT1 NOB1 NOC2L NOC3L NOC4L NOL10 NOL11 NOL12 NOL6 NOL7 NOL8 NOL9 NOLC1 NOM1 NOMO2 NONO NOP10 NOP14 NOP16 NOP53 NOP56 NOP58 NOP9 NOS1AP NOSIP NPM1 NPM3 NQO2 NSA2 NSD1 NSD2 NSD3 NSF NSMCE3 NSMCE4A NSRP1 NTPCR NUB1 NUCKS1 NUDC NUDT16L1 NUDT21 NUFIP2 NUMA1 NUMB NUP35 NUP37 NUP42 NUP43 NUP50 NUP54 NUP62 NUP85 NUP88 NUP93 NUP98 NUSAP1 NVL NXF1 OASL OCRL ODR4 OGT OLA1 ORC1 ORC2 ORC3 ORC5 OTUD4 OXSR1 P4HA1 P4HB PA2G4 PABPC1 PABPC3 PABPC4 PABPN1 PAF1 PALB2 PALLD PALM2AKAP2 PALS1 PARD3 PARN PARP1 PARP12 PARP2 PATJ PATZ1 PAWR PBRM1 PCBP1 PCBP2 PCF11 PCGF1 PCGF6 PCID2 PCM1 PCNA PCNP PCNT PDCD11 PDCD2 PDCD5 PDCD6 PDCD7 PDGFA PDIA3 PDIA4 PDIA5 PDIA6 PDS5A PDS5B PEAK1 PELO PELP1 PGAM1 PGK1 PHB1 PHB2 PHC1 PHC2 PHF10 PHF14 PHF2 PHF3 PHF5A PHF6 PHF8 PHGDH PHIP PHKG2 PHRF1 PI4KA PIGK PIGN PIK3R2 PIN1 PITX2 PKN2 PKN3 PKP2 PKP4 PLCD3 PLEC PLK1 PLOD1 PLOD3 PLRG1 PML PNISR PNKP PNMA2 PNO1 POGZ POLDIP3 POLR1C POLR1D POLR1E POLR1F POLR1G POLR2A POLR2B POLR2C POLR2D POLR2G POLR2I POLR2J POP1 POP4 POP7 PPIA PPIB PPID PPIE PPIG PPIH PPIL1 PPIL2 PPIL3 PPIL4 PPM1B PPM1D PPM1G PPP1CA PPP1CB PPP1R12A PPP1R3A PPP2R1A PPP5C PPP6R1 PPWD1 PQBP1 PRDM2 PRDX1 PRDX2 PRDX4 PRDX6 PREB PRKDC PRKRA PRMT1 PRPF19 PRPF3 PRPF31 PRPS1 PRR11 PRR12 PRR14 PRR3 PSIP1 PSMD1 PSMD2 PSMD3 PSMD4 PSMD6 PSMD7 PSMD8 PSME3 PSPC1 PTBP1 PTBP3 PTMA PTPRF PTS PUF60 PUM1 PUM3 PURA PWP1 PWP2 PYCR2 QKI QPCT QPCTL RAB10 RAB13 RAB14 RAB1A RAB1B RAB21 RAB2A RAB32 RAB5B RAB5C RAB6A RAB7A RAB9A RABL3 RAC1 RACK1 RAD18 RAD21 RAD50 RAD51 RADX RAF1 RAI1 RAI14 RALA RALY RAN RAP1A RAP2C RBBP4 RBBP5 RBBP6 RBBP7 RBM10 RBM14 RBM15 RBM17 RBM19 RBM22 RBM23 RBM25 RBM26 RBM27 RBM28 RBM3 RBM34 RBM39 RBM4 RBM42 RBM45 RBM4B RBM5 RBM6 RBM7 RBM8A RBMX RBMX2 RBP2 RBPJ RBX1 RCC1 RCC2 RCL1 RCN1 RCN2 RCOR1 RECQL5 REST REXO4 RFC1 RFC2 RFC3 RFC4 RFC5 RGPD5 RGPD8 RHEB RHOA RIF1 RING1 RIOK1 RIOK3 RIPK1 RLF RMDN3 RMND1 RMP64 RNF40 RNF6 RNPC3 RNPS1 ROCK1 RP9 RPA1 RPA2 RPF1 RPF2 RPN1 RPN2 RPP14 RPP30 RPP40 RPRD2 RPS19BP1 RRBP1 RREB1 RRN3 RRP12 RRP15 RRS1 RSBN1 RSF1 RSL24D1 RSRC1 RSRC2 RSU1 RTCA RTCB RTF1 RTF2 RTN4 SACM1L SAFB SAFB2 SAMM50 SAP18 SAP30 SAR1A SARNP SART3 SATB2 SAV1 SBDS SBF1 SCAF4 SCAF8 SCAI SCFD1 SCMH1 SCML2 SCN2A SCRIB SCRN1 SCYL2 SDC2 SDC4 SDF2 SEC13 SEC63 SELENOH SENP1 SENP2 SENP3 SENP6 SENP7 SET SETD2 SF3A1 SF3A2 SF3A3 SF3B1 SF3B2 SF3B3 SF3B4 SF3B5 SF3B6 SFPQ SFXN1 SFXN2 SFXN3 SFXN4 SGF29 SGO1 SGO2 SGPL1 SHPRH SIN3A SKA1 SKI SKIC2 SKIC3 SKIC8 SKP1 SLF1 SLF2 SLIT2 SLK SLTM SLU7 SMAD9 SMAP1 SMARCB1 SMC1A SMC2 SMC3 SMC4 SMC5 SMC6 SMG6 SMG9 SMNDC1 SMTN SMU1 SND1 SNIP1 SNRPA SNRPD1 SNRPD2 SNRPD3 SNW1 SNX5 SNX6 SNX9 SOAT1 SON SP110 SPAG1 SPC24 SPCS2 SPCS3 SPEN SPICE1 SPIN1 SPIN3 SPIN4 SPTBN1 SPTLC2 SRBD1 SRCAP SREK1 SRP14 SRP19 SRP54 SRP68 SRP72 SRPK1 SRPK2 SRPRA SRPRB SRPX SRRM1 SRRM2 SRRT SRSF1 SRSF2 SRSF3 SRSF4 SRSF5 SRSF6 SRSF7 SRSF8 SRSF9 SS18 SSRP1 STAG1 STAG2 STAT1 STAU1 STAU2 STBD1 STIP1 STK26 STK38 STOM STRAP STRBP STT3A STT3B STUB1 STX12 STX5 STX7 STX8 SUGP1 SUGP2 SULF2 SUN1 SUN2 SUPT4H1 SUPT5H SUPT6H SURF6 SUZ12 SVIL SYBU SYF2 SYK SYMPK SYNE1 SYNE2 TAB1 TAB2 TAB3 TADA3 TAF1 TAF10 TAF12 TAF15 TAF1A TAF1B TAF1C TAF1D TAF2 TAF3 TAF4 TAF5 TAF6 TAF6L TAF7 TAF9B TAOK2 TARBP2 TASOR TBCB TBCE TBL2 TBL3 TBP TC2N TCF20 TCF25 TDRD3 TDRKH TECR TENT2 TENT4B TERF2 TES TEX10 TFCP2 TFDP1 THOC1 THOC2 THOC3 THOC5 THOC6 THOC7 TIA1 TIAL1 TICRR TJP2 TKT TMCO1 TMED7 TMED9 TMOD1 TMOD2 TMOD3 TMTC3 TNPO1 TOE1 TOM1 TONSL TOP1 TOP2A TOP2B TP53 TPM1 TPM3 TPM4 TPR TPX2 TRA2A TRA2B TRAF4 TRAM1 TRAPPC14 TRIM21 TRIM28 TRIM4 TRIM6 TRIM71 TRIP12 TRIP4 TRIR TRMT1L TRRAP TSPO TSR1 TTC14 TTF1 TTF2 TTK TUT7 TWF1 TWF2 TXLNA U2AF2 U2SURP UACA UBA1 UBA5 UBAC2 UBE2M UBE2N UBE2S UBL5 UBN1 UBN2 UBQLN2 UBTF UCHL1 UFL1 UFM1 UHRF1 UHRF2 UIMC1 UMPS UPF1 URB2 USP9X UTP11 UTP15 UTP18 UTP20 UTP23 UTP25 UTP3 UTP4 UTP6 VAMP3 VAPA VAPB VAT1 VCAN VDAC1 VDAC2 VDAC3 VEZF1 VPS16 VPS4A VPS72 VPS8 VRK1 VRK2 VRK3 VTA1 VTI1B WAC WAPL WBP11 WDHD1 WDR1 WDR12 WDR18 WDR26 WDR3 WDR33 WDR36 WDR43 WDR46 WDR48 WDR5 WDR55 WDR6 WDR70 WDR74 WDR75 WDR76 WDR77 WDR82 WDR83 WIZ WRN XAB2 XIRP2 XPC XPO1 XPO5 XPR1 XRCC1 XRCC5 XRCC6 XRN1 XRN2 YLPM1 YPEL5 ZBED4 ZBTB2 ZBTB5 ZBTB9 ZC3H4 ZC3H6 ZC3H8 ZCRB1 ZDBF2 ZFHX3 ZFHX4 ZFP3 ZFP62 ZFP91 ZFR ZFY ZMAT5 ZMYM1 ZMYM2 ZMYM3 ZMYM4 ZNF146 ZNF22 ZNF24 ZNF48 ZNF8 ZW10 ZYX ZZZ3
Column: FSB2-39-e70632-s002.xlsx-CHD1N-Gene_Name; FSB2-39-e70632-s002.xlsx-CHD2N-Gene_Name; FSB2-39-e70632-s002.xlsx-CHD7C1-Gene_Name; FSB2-39-e70632-s002.xlsx-CHD7C2-Gene_Name; FSB2-39-e70632-s002.xlsx-CHD8C1-Gene_Name; and 2 more

Genes (1570): AAAS AAR2 AATF ABCD3 ABCE1 ABCF1 ABCF2 ABCF3 ABT1 ACAA1 ACACA ACBD3 ACLY ACOT8 ACSL3 ACTN1 ACTN4 ADAR ADD1 ADD2 ADH5 ADNP ADNP2 AFAP1 AFF4 AGAP3 AGL AGO2 AGPS AGRN AHCTF1 AHCY AHDC1 AIF1L AIMP1 AIMP2 AKAP8 ALDH18A1 ALDOA ALG13 ALMS1 ALYREF AMOT ANAPC10 ANAPC16 ANAPC5 ANK3 ANLN ANXA2 ANXA6 AP1M1 AP2A1 AP2A2 AP2B1 AP2M1 AP2S1 AP3B1 AP3D1 AP3M1 AP3S1 AP3S2 APEX1 API5 APLP2 APOBEC3H AQR ARCN1 ARF1 ARF4 ARID2 ARL6IP5 ARPC2 ARPC3 ARPC4 ARRB2 ASCC1 ASCC2 ASCC3 ASF1A ASH2L ASPH ATAD1 ATAD5 ATF3 ATM ATRX ATXN10 ATXN2 AUP1 AURKAIP1 AURKB B3GALT4 BACC1 BAG2 BAG3 BAHD1 BANF1 BARD1 BAZ1A BAZ1B BAZ2A BAZ2B BBX BCAP31 BCAS2 BCCIP BCL7C BCOR BEND3 BEND7 BIRC5 BLM BMI1 BMS1 BOLA2 BOP1 BPTF BRCA1 BRCA2 BRD1 BRD2 BRD3 BRD4 BRD7 BRD8 BRD9 BRPF1 BRPF3 BRWD1 BRWD3 BTAF1 BTF3 BUB3 BUD13 BUD31 C19orf53 C2CD5 CAAP1 CALD1 CALM3 CALR CALU CAND1 CAND2 CAP1 CAP2 CAPZB CASC3 CBLL1 CBR1 CBX1 CBX2 CBX3 CBX4 CBX5 CBX8 CCAR1 CCAR2 CCDC59 CCDC88A CCDC88C CCDC9 CCN1 CCN6 CCNB1 CCNK CCNL1 CCNL2 CCNT1 CCP110 CCT6A CDC16 CDC20 CDC23 CDC27 CDC37 CDC40 CDC42 CDC42BPA CDC42BPB CDC5L CDC6 CDC7 CDC73 CDCA2 CDCA5 CDCA7 CDK1 CDK12 CDK13 CDK4 CDK9 CDYL CEBPZ CECR2 CELF1 CENPB CENPC CENPQ CENPU CENPV CEP44 CEP70 CEP85 CETN2 CFB CHAF1A CHAF1B CHD1 CHD1L CHD2 CHD3 CHD4 CHD5 CHD6 CHD7 CHD8 CHD9 CHERP CHID1 CHTOP CINP CIRBP CIRSR CISD1 CIZ1 CLIC1 CLIC4 CLINT1 CLK1 CLK2 CLK3 CLK4 CLPB CMTR1 CNBP CNN3 CNOT1 CNOT2 CNOT3 CNOT7 CNOT9 COBL COIL COL4A5 COPA COPB1 COPB2 COPE COPG1 COPG2 COPRS COPS4 COPZ1 CORO7 CPNE1 CPNE3 CPSF1 CPSF2 CPSF3 CPSF4 CPSF6 CPSF7 CPT1A CPVL CRACD CSDE1 CSE1L CSN2 CSNK2B CSRP1 CSRP2 CSTF1 CSTF2 CSTF3 CTBP1 CTBP2 CTCF CTR9 CTSV CUL3 CUL4A CUL4B CWC15 CWC22 CWC25 CWC27 CWF19L1 CXXC1 DACH1 DAG1 DAPK3 DAXX DBF4 DBNL DCAF1 DCAF7 DCD DCLK1 DCP1B DCTN1 DCTN2 DCTN3 DCTN4 DCTN5 DCTN6 DCUN1D5 DDB1 DDOST DDX1 DDX10 DDX17 DDX18 DDX20 DDX21 DDX23 DDX24 DDX27 DDX28 DDX31 DDX3X DDX41 DDX42 DDX46 DDX47 DDX49 DDX5 DDX50 DDX51 DDX52 DDX54 DDX55 DDX56 DDX6 DEK DENR DHCR7 DHX15 DHX16 DHX29 DHX30 DHX33 DHX35 DHX36 DHX37 DHX38 DHX40 DHX57 DHX8 DHX9 DIDO1 DIS3 DKC1 DLG3 DMAP1 DNM2 DPM1 DPY30 DR1 DRG1 DRG2 DSC2 DSC3 DSG1 DSG2 DTX3L DUS3L DYNC2I1 DYNC2I2 DZIP3 E2F6 E2F7 EBNA1BP2 EDC4 EDF1 EED EEF1A1 EEF1B2 EEF1D EEF1G EEF2 EEFSEC EFEMP1 EFHD2 EHD4 EHMT1 EHMT2 EI24 EIF2A EIF2D EIF3A EIF3B EIF3C EIF3D EIF3E EIF3F EIF3G EIF3H EIF3I EIF3J EIF3K EIF3L EIF3M ELAVL1 ELOA ELOB ELOC ELP1 EMC1 EMC10 EMC2 EMC7 EMC8 EMD EMG1 ENAH ENY2 EP300 EP400 EPPK1 EPS8 ERCC2 ERCC3 ERCC6 ERH ERVMER34-1 ESCO2 ESF1 ESRP2 ESRRA ESS2 ESYT1 ESYT2 ETFB EWSR1 EXD2 EXOC1 EXOC2 EXOC4 EXOC6 EXOC7 EXOC8 EZH2 FABP5 FAF2 FANCI FARP1 FAS FAT1 FBLL1 FBLN2 FBXW11 FCF1 FEN1 FHL1 FIG4 FKBP3 FKBP4 FKBP8 FLII FLNA FLNB FLNC FLOT1 FLOT2 FMNL2 FMOD FMR1 FN1 FRG1 FSCN1 FUBP1 FUBP3 FUS FXR1 FXR2 FYRD1 FYTTD1 G3BP1 G3BP2 GALK1 GANAB GAR1 GATD1 GCN1 GFPT1 GID8 GLE1 GLRX3 GLYR1 GNA11 GNA13 GNAI1 GNAI2 GNAI3 GNL3 GNL3L GOPC GOSR1 GPC1 GPC4 GPC6 GPKOW GPRASP2 GRB2 GRSF1 GRWD1 GSTM3 GSTO1 GSTP1 GTF2B GTF2I GTPBP4 GTSE1 GYS1 GZF1 H1-0 H1-10 H2AC25 H2AX H2AZ2 HACD3 HAUS1 HAX1 HBB HBS1L HCFC1 HDAC1 HDAC2 HDAC6 HDGF HDX HELLS HELZ HELZ2 HERC2 HERC5 HIC2 HIRA HK1 HLTF HM13 HMGA1 HMGA2 HMGB1 HMGB2 HMGN1 HMGN2 HMGN3 HMGN4 HMOX2 HNRNPC HNRNPD HNRNPF HNRNPK HNRNPL HNRNPM HNRNPR HNRNPU HPRT1 HSD17B10 HSDL2 HUWE1 HYOU1 ICE1 IGF2R IKBIP IKBKG ILF2 ILF3 ILK ILKAP IMP3 IMP4 ING4 ING5 INO80 INTS12 INTS5 IPO4 IPO5 IPO7 IPO8 IQCB1 IRS4 ISY1 ITGAM ITIH4 ITPR3 IVNS1ABP IWS1 JADE1 JADE3 JAK1 JPH1 JUN KANK1 KANK2 KAT2A KAT5 KAT6A KAT6B KAT7 KCTD2 KCTD5 KDM1A KDM1B KDM2A KDM2B KDM5A KDM5B KEAP1 KHSRP KIF11 KIF14 KIF22 KIF23 KIF27 KIF2A KIF2C KIF4A KIF5B KIFC1 KIN KLC1 KLHL7 KMT2A KMT2B KNOP1 KPNB1 KPRP KRI1 KRR1 KTN1 LAMA3 LARP1 LARP4 LARP7 LAS1L LASP1 LBR LCORL LDHA LDHB LEMD2 LEMD3 LENG8 LEO1 LIMA1 LIMS1 LIN7C LLPH LMAN1 LMAN2 LMNA LMNB1 LMNB2 LMO7 LOXL1 LRCH2 LRCH3 LRIF1 LRWD1 LSG1 LSM10 LSM11 LSM12 LSM2 LSM3 LSM4 LSM5 LSM6 LSM7 LSM8 LTBP1 LTN1 LTV1 LUC7L LUZP1 LYAR LZTS2 MACF1 MAEA MAGT1 MAK16 MAP1B MAP2 MAP4 MAP7 MAP9 MARK2 MARK3 MATR3 MAX MAZ MBD1 MBD2 MBD3 MBD4 MBNL1 MCM10 MCM2 MCM3 MCM3AP MCM4 MCM5 MCM6 MCM7 MCRS1 MCTS1 MDC1 MDN1 MEAF6 MECP2 MED14 MED17 MED19 MED4 MEN1 MEPCE MFAP1 MFGE8 MGAT1 MGST1 MGST3 MICOS13 MIF MISP3 MKLN1 MKRN2 MLEC MLF1 MLF2 MLH1 MLLT1 MLLT3 MMGT1 MMS19 MOB2 MOGS MORC2 MORC3 MORC4 MOV10 MPDZ MPHOSPH10 MPRIP MRE11 MRGBP MRTO4 MSH2 MSH3 MSH6 MSI2 MSL1 MTA1 MTA2 MTA3 MTCL2 MTDH MTF2 MTMR1 MTPN MTREX MTX1 MTX2 MYCBP MYEF2 MYH14 MYL3 MYL6 MYL6B MYLK MYO19 MYO1B MYO1C MYO1D MYO1E MYO5A MYO5B MYO5C MYO6 MZT2A NAA10 NAA15 NAA40 NACC1 NASP NAT10 NBN NCBP1 NCBP2 NCBP3 NCLN NCOR1 NDC1 NDE1 NDNF NEDD8 NEFL NELFA NELFE NET1 NEXN NF1 NFIL3 NFXL1 NGDN NHP2 NIP7 NIPBL NKAP NKRF NKTR NLE1 NLRX1 NME2 NMT1 NOB1 NOC2L NOC3L NOC4L NOL10 NOL11 NOL12 NOL6 NOL7 NOL8 NOL9 NOLC1 NOM1 NOMO2 NONO NOP10 NOP14 NOP16 NOP53 NOP56 NOP58 NOP9 NOS1AP NOSIP NPM1 NPM3 NQO2 NSA2 NSD1 NSD2 NSD3 NSF NSMCE3 NSMCE4A NSRP1 NTPCR NUB1 NUCKS1 NUDC NUDT16L1 NUDT21 NUFIP2 NUMA1 NUMB NUP35 NUP37 NUP42 NUP43 NUP50 NUP54 NUP62 NUP85 NUP88 NUP93 NUP98 NUSAP1 NVL NXF1 OASL OCRL ODR4 OGT OLA1 ORC1 ORC2 ORC3 ORC5 OTUD4 OXSR1 P4HA1 P4HB PA2G4 PABPC1 PABPC3 PABPC4 PABPN1 PAF1 PALB2 PALLD PALM2AKAP2 PALS1 PARD3 PARN PARP1 PARP12 PARP2 PATJ PATZ1 PAWR PBRM1 PCBP1 PCBP2 PCF11 PCGF1 PCGF6 PCID2 PCM1 PCNA PCNP PCNT PDCD11 PDCD2 PDCD5 PDCD6 PDCD7 PDGFA PDIA3 PDIA4 PDIA5 PDIA6 PDS5A PDS5B PEAK1 PELO PELP1 PGAM1 PGK1 PHB1 PHB2 PHC1 PHC2 PHF10 PHF14 PHF2 PHF3 PHF5A PHF6 PHF8 PHGDH PHIP PHKG2 PHRF1 PI4KA PIGK PIGN PIK3R2 PIN1 PITX2 PKN2 PKN3 PKP2 PKP4 PLCD3 PLEC PLK1 PLOD1 PLOD3 PLRG1 PML PNISR PNKP PNMA2 PNO1 POGZ POLDIP3 POLR1C POLR1D POLR1E POLR1F POLR1G POLR2A POLR2B POLR2C POLR2D POLR2G POLR2I POLR2J POP1 POP4 POP7 PPIA PPIB PPID PPIE PPIG PPIH PPIL1 PPIL2 PPIL3 PPIL4 PPM1B PPM1D PPM1G PPP1CA PPP1CB PPP1R12A PPP1R3A PPP2R1A PPP5C PPP6R1 PPWD1 PQBP1 PRDM2 PRDX1 PRDX2 PRDX4 PRDX6 PREB PRKDC PRKRA PRMT1 PRPF19 PRPF3 PRPF31 PRPS1 PRR11 PRR12 PRR14 PRR3 PSIP1 PSMD1 PSMD2 PSMD3 PSMD4 PSMD6 PSMD7 PSMD8 PSME3 PSPC1 PTBP1 PTBP3 PTMA PTPRF PTS PUF60 PUM1 PUM3 PURA PWP1 PWP2 PYCR2 QKI QPCT QPCTL RAB10 RAB13 RAB14 RAB1A RAB1B RAB21 RAB2A RAB32 RAB5B RAB5C RAB6A RAB7A RAB9A RABL3 RAC1 RACK1 RAD18 RAD21 RAD50 RAD51 RADX RAF1 RAI1 RAI14 RALA RALY RAN RAP1A RAP2C RBBP4 RBBP5 RBBP6 RBBP7 RBM10 RBM14 RBM15 RBM17 RBM19 RBM22 RBM23 RBM25 RBM26 RBM27 RBM28 RBM3 RBM34 RBM39 RBM4 RBM42 RBM45 RBM4B RBM5 RBM6 RBM7 RBM8A RBMX RBMX2 RBP2 RBPJ RBX1 RCC1 RCC2 RCL1 RCN1 RCN2 RCOR1 RECQL5 REST REXO4 RFC1 RFC2 RFC3 RFC4 RFC5 RGPD5 RGPD8 RGS11 RHEB RHOA RIF1 RING1 RIOK1 RIOK3 RIOX1 RIOX2 RIPK1 RLF RMDN3 RMND1 RMP64 RNF40 RNF6 RNPC3 RNPS1 ROCK1 RP9 RPA1 RPA2 RPF1 RPF2 RPL14 RPN1 RPN2 RPP14 RPP30 RPP40 RPRD2 RPS19BP1 RRBP1 RREB1 RRN3 RRP1 RRP12 RRP15 RRP1B RRP36 RRP7A RRP8 RRS1 RSBN1 RSF1 RSL24D1 RSRC1 RSRC2 RSU1 RTCA RTCB RTF1 RTF2 RTN4 RTRAF SACM1L SAFB SAFB2 SAMM50 SAP18 SAP30 SAR1A SARNP SART3 SATB2 SAV1 SBDS SBF1 SCAF4 SCAF8 SCAI SCFD1 SCMH1 SCML2 SCN2A SCRIB SCRN1 SCYL2 SDC2 SDC4 SDF2 SEC13 SEC63 SELENOH SENP1 SENP2 SENP3 SENP6 SENP7 SET SETD2 SF3A1 SF3A2 SF3A3 SF3B1 SF3B2 SF3B3 SF3B4 SF3B5 SF3B6 SFPQ SFXN1 SFXN2 SFXN3 SFXN4 SGF29 SGO1 SGO2 SGPL1 SHPRH SIN3A SKA1 SKI SKIC2 SKIC3 SKIC8 SKP1 SLF1 SLF2 SLIT2 SLK SLTM SLU7 SMAD9 SMAP1 SMARCB1 SMC1A SMC2 SMC3 SMC4 SMC5 SMC6 SMG6 SMG9 SMNDC1 SMTN SMU1 SND1 SNIP1 SNRPA SNRPD1 SNRPD2 SNRPD3 SNW1 SNX5 SNX6 SNX9 SOAT1 SON SP110 SPAG1 SPC24 SPCS2 SPCS3 SPEN SPICE1 SPIN1 SPIN3 SPIN4 SPTBN1 SPTLC2 SRBD1 SRCAP SREK1 SRP14 SRP19 SRP54 SRP68 SRP72 SRPK1 SRPK2 SRPRA SRPRB SRPX SRRM1 SRRM2 SRRT SRSF1 SRSF2 SRSF3 SRSF4 SRSF5 SRSF6 SRSF7 SRSF8 SRSF9 SS18 SSRP1 STAG1 STAG2 STAT1 STAU1 STAU2 STBD1 STIP1 STK26 STK38 STOM STRAP STRBP STT3A STT3B STUB1 STX12 STX5 STX7 STX8 SUGP1 SUGP2 SULF2 SUN1 SUN2 SUPT4H1 SUPT5H SUPT6H SURF6 SUZ12 SVIL SYBU SYF2 SYK SYMPK SYNE1 SYNE2 TAB1 TAB2 TAB3 TADA3 TAF1 TAF10 TAF12 TAF15 TAF1A TAF1B TAF1C TAF1D TAF2 TAF3 TAF4 TAF5 TAF6 TAF6L TAF7 TAF9B TAOK2 TARBP2 TASOR TBCB TBCE TBL2 TBL3 TBP TC2N TCF20 TCF25 TDRD3 TDRKH TECR TENT2 TENT4B TERF2 TES TEX10 TFCP2 TFDP1 THOC1 THOC2 THOC3 THOC5 THOC6 THOC7 TIA1 TIAL1 TICRR TJP2 TKT TMA16 TMCO1 TMED7 TMED9 TMOD1 TMOD2 TMOD3 TMTC3 TNPO1 TOE1 TOM1 TONSL TOP1 TOP2A TOP2B TP53 TPM1 TPM3 TPM4 TPR TPT1 TPX2 TRA2A TRA2B TRAF4 TRAM1 TRAPPC14 TRIM21 TRIM28 TRIM4 TRIM6 TRIM71 TRIP12 TRIP4 TRIR TRMT1L TRRAP TSPO TSR1 TTC14 TTF1 TTF2 TTK TUT7 TWF1 TWF2 TXLNA U2AF2 U2SURP UACA UBA1 UBA5 UBAC2 UBE2M UBE2N UBE2S UBL5 UBN1 UBN2 UBQLN2 UBTF UCHL1 UFL1 UFM1 UHRF1 UHRF2 UIMC1 UMPS UPF1 URB2 USP9X UTP11 UTP15 UTP18 UTP20 UTP23 UTP25 UTP3 UTP4 UTP6 VAMP3 VAPA VAPB VAT1 VCAN VDAC1 VDAC2 VDAC3 VEZF1 VPS16 VPS4A VPS72 VPS8 VRK1 VRK2 VRK3 VTA1 VTI1B WAC WAPL WBP11 WDHD1 WDR1 WDR12 WDR18 WDR26 WDR3 WDR33 WDR36 WDR43 WDR46 WDR48 WDR5 WDR55 WDR6 WDR70 WDR74 WDR75 WDR76 WDR77 WDR82 WDR83 WIZ WRN XAB2 XIRP2 XPC XPO1 XPO5 XPR1 XRCC1 XRCC5 XRCC6 XRN1 XRN2 YLPM1 YPEL5 ZBED4 ZBTB2 ZBTB5 ZBTB9 ZC3H4 ZC3H6 ZC3H8 ZCRB1 ZDBF2 ZFHX3 ZFHX4 ZFP3 ZFP62 ZFP91 ZFR ZFY ZMAT5 ZMYM1 ZMYM2 ZMYM3 ZMYM4 ZNF146 ZNF22 ZNF24 ZNF48 ZNF8 ZW10 ZYX ZZZ3
Column: FSB2-39-e70632-s002.xlsx-CHD3N-Gene_Name; FSB2-39-e70632-s002.xlsx-CHD6N-Gene_Name

Genes (544): AAAS ABCD3 ABCE1 ABCF1 ABCF2 ACAA1 ACACA ACBD3 ACLY ACOT7 ACSL3 ACSL4 ACTN4 ADAR ADH5 ADNP AGPS AHCY AIF1L ALDOA ALYREF AMOT ANXA2 ANXA6 AP1M1 AP2A1 AP2B1 AP2M1 AP3B1 AP3M1 ARAF ARCN1 ARF1 ARF4 ARMC6 ASCC2 ASCC3 ASNS ATAD1 ATG3 ATXN10 BAG2 BANF1 BCAS2 BOLA2 BOP1 BUB3 BZW1 CALD1 CALM3 CALR CAND2 CARM1 CASP7 CBR1 CBX3 CBX5 CCAR1 CCAR2 CCN6 CCT6A CDC37 CDC42 CDC5L CDK1 CDK4 CDK5 CEBPZ CELF1 CENPV CHD4 CHERP CHTOP CIAO1 CIAO2B CIP2A CKAP2 CKAP4 CKAP5 CLIC1 CLIC4 CLINT1 CNBP CNN3 CNOT1 COMT COPA COPB1 COPB2 COPE COPG1 COPG2 COPZ1 CORO7 CPNE1 CPNE3 CPSF3 CPSF4 CSDE1 CSE1L CSK CSNK2B CSRP2 CSTF1 CSTF2 DBNL DCAF7 DCP1A DDX1 DDX17 DDX18 DDX20 DDX21 DDX23 DDX27 DDX3X DDX41 DDX46 DDX47 DDX5 DDX50 DDX6 DEK DFFA DHX15 DHX30 DHX9 DIS3 DKC1 DNM1L DNM2 DOCK7 DPM1 DRG1 DRG2 DSG2 DTNB DUS3L DVL2 EBNA1BP2 EDC3 EDC4 EFHD2 ELAVL1 ELOB ELOC EMD ERH ESPNL ESYT1 ESYT2 ETFB EXOC1 EXOC2 EXOC7 FAF2 FAS FEN1 FHL1 FKBP4 FKBP5 FKBP8 FLII FMR1 FSCN1 FUBP3 FUS FXR1 FXR2 G3BP1 G3BP2 GALK1 GANAB GCN1 GFPT1 GLRX3 GMDS GNAI3 GNL1 GNL3 GRHPR GRWD1 GSTK1 GSTM3 GSTP1 GTF2I GTPBP4 H1-10 H2AX H2AZ2 HACD3 HBS1L HCFC1 HDAC1 HDAC2 HGH1 HINT1 HK1 HMGB1 HNRNPC HNRNPD HNRNPF HNRNPK HNRNPL HNRNPM HNRNPR HNRNPU HOOK1 HPRT1 HSD17B10 HSDL2 ILF2 ILF3 ILK ILKAP IPO4 IPO5 IPO7 IPO9 IRS4 ITPA KCTD5 KHSRP KIF11 KIF5B KIFBP KLC1 KPNB1 KRR1 LARP1 LARP4 LASP1 LBR LDHA LDHB LIN7C LMAN1 LMNA LMNB1 LMO7 LPP LRCH2 LTN1 LUZP1 MAGOHB MAP1B MAP1S MATR3 MBD3 MBNL1 MCM2 MCM3 MCM4 MCM5 MCM6 MCM7 MCTS1 MDC1 MICOS13 MIF MKRN2 MMS19 MOV10 MPDZ MPI MRE11 MRI1 MRTO4 MSH2 MSH6 MSI2 MT-CO2 MTA1 MTA2 MTPN MTX2 NAA10 NASP NAT10 NCBP2 NCDN NEK9 NEXN NGLY1 NIP7 NISCH NME2 NOB1 NOC2L NOC3L NOL9 NONO NOP2 NOP56 NOP58 NPM1 NPM3 NSF NSUN2 NTMT1 NTPCR NUDC NUP35 NUP43 NUP62 NUP93 NUP98 NXF1 OCRL OGA OLA1 OTUB1 OXSR1 PA2G4 PABPC1 PABPC4 PABPN1 PALM2AKAP2 PALS1 PARP1 PBK PCBP1 PCBP2 PCM1 PCNA PDCD4 PDCD6 PDIA3 PDIA4 PELP1 PGAM1 PGK1 PGM3 PHB1 PHB2 PHGDH PMVK PNPO POLR1C POLR2B POLR2C PPIA PPID PPIG PPIH PPIL1 PPIL4 PPM1B PPM1G PPP1CA PPP1CB PPP1R12A PPP1R3A PPP2R1A PRDX1 PRDX2 PRDX6 PRKRA PRPF19 PRPF31 PRPS1 PSMD1 PSMD2 PSMD3 PSMD4 PSMD6 PSMD7 PSMD8 PSPC1 PTBP1 PTPRF PWP2 QKI QPCTL RAB10 RAB18 RAB1A RAB5C RAB7A RAC1 RACK1 RAD50 RADX RAI14 RALY RAN RAP1B RAP1GDS1 RBBP4 RBBP7 RBM10 RBM14 RBM22 RBM25 RBM28 RBM39 RBM4 RBM8A RBMX RBP2 RCC2 RCN2 RFC2 RFC3 RFC4 RFC5 RHOC RNPS1 RPN1 RRM1 RRP12 RRS1 RTCB RTRAF SAP18 SAR1A SBDS SCFD1 SCRIB SCYL2 SDSL SEC13 SF3A3 SF3B1 SF3B2 SF3B3 SF3B6 SFPQ SFXN1 SGTA SKIC2 SKIC3 SKIC8 SMAP1 SMC1A SMC2 SMC3 SMC4 SMU1 SND1 SNRPD1 SNRPD2 SNRPD3 SNTB2 SNW1 SNX27 SNX3 SNX9 SON SPAG1 SPART SPECC1 SPECC1L SPTBN1 SRP54 SRP68 SRP72 SRPRB SRRM1 SRRM2 SRRT SRSF1 SRSF2 SRSF3 SRSF5 SRSF7 SRSF9 SSRP1 STAT1 STAT3 STIP1 STK26 STK38 STRAP STUB1 SULT1A1 SUMO1 SUMO2 SURF6 SVIL SYMPK TBCB TBCE TBL2 TBL3 TDRKH TECR TES TEX10 TFCP2 TMOD1 TMOD2 TMOD3 TNPO1 TOM1 TP53 TPT1 TRA2A TRA2B TRAPPC14 TRIM28 TRIP12 TTC4 U2AF2 U2SURP UBA1 UBA5 UBE2I UBE2M UBE2O UBXN1 UBXN6 UCHL1 UCHL3 UCHL5 UFL1 UMPS UPF1 USO1 USP9X VAPA VAPB VAT1 VDAC1 VDAC2 VPS35 VPS4A VRK1 VTA1 WDR1 WDR3 WDR5 WDR6 WDR77 XPO1 XPO5 XRCC1 XRCC5 XRCC6 XRN1 XRN2 ZNRD2 ZW10 ZYX
Column: FSB2-39-e70632-s002.xlsx-CHD4N-Gene_Name

Genes (1277): AAAS AATF ABCB7 ABCD3 ABCE1 ABCF1 ABCF2 ABT1 ACAA1 ACACA ACAD9 ACAT1 ACLY ACOT8 ACTC1 ACTG1 ACTN1 ACTN4 ADAR ADD1 ADNP AFF4 AGK AGL AGRN AHCTF1 AHCY AHDC1 AHSA1 AIF1L AIMP2 AKAP8 ALDH18A1 ALDOA ALMS1 ALYREF AMOT ANAPC5 ANK3 ANLN ANXA2 AP1M1 AP2A1 AP2A2 AP2B1 AP2M1 AP3B1 AP3D1 AP3M1 AP3S1 API5 APLP2 APOBEC3H AQR ARCN1 ARF1 ARF4 ARID2 ARPC2 ARPC3 ARPC4 ASCC1 ASCC2 ASCC3 ASH2L ATAD1 ATAD5 ATF3 ATM ATP5MG ATP5PD ATP5PO ATRX ATXN10 AURKAIP1 AURKB B3GALT4 BACC1 BAG2 BANF1 BARD1 BAZ1A BAZ1B BAZ2A BBX BCAS2 BCCIP BCL7C BCOR BEND3 BIRC5 BLM BLOC1S1 BMI1 BMS1 BOLA2 BOP1 BPTF BRCA1 BRCA2 BRD1 BRD2 BRD3 BRD4 BRD7 BRD8 BRD9 BRPF1 BRPF3 BRWD1 BRWD3 BTAF1 BUB3 BUD13 BUD31 C19orf53 C1QA C1QBP CALD1 CALM3 CALR CALU CAND1 CAP1 CAP2 CAPZB CASC3 CBR1 CBX1 CBX2 CBX3 CBX4 CBX5 CBX8 CCAR1 CCAR2 CCDC59 CCDC88A CCDC88C CCN1 CCN6 CCP110 CCT6A CDC16 CDC23 CDC27 CDC40 CDC42 CDC5L CDC7 CDC73 CDCA5 CDCA7 CDK1 CDK12 CDK13 CDYL CEBPZ CELF1 CENPB CENPC CENPV CEP44 CEP70 CEP85 CETN2 CHAF1A CHAF1B CHD1 CHD1L CHD2 CHD3 CHD4 CHD5 CHD7 CHD8 CHD9 CHERP CHID1 CHTOP CIRBP CIRSR CISD1 CIZ1 CKAP2 CKAP4 CKAP5 CLIC1 CLIC4 CLK2 CLK3 CLK4 CMC1 CMC2 CMTR1 CNBP CNN3 CNOT1 CNOT3 COA3 COBL COIL COPA COPB1 COPB2 COPE COPG1 COPG2 COPRS COX20 COX5A COX5B COX6C CPSF1 CPSF2 CPSF3 CPSF4 CPSF6 CPSF7 CPVL CRACD CSDE1 CSE1L CSN2 CSNK2B CSRP1 CSRP2 CSTF1 CSTF3 CTBP1 CTBP2 CTCF CTR9 CTSV CUL3 CUL4A CUL4B CWC15 CWC22 CWC25 CWF19L1 CXXC1 DAG1 DAXX DCAF7 DCD DCLK1 DCTN1 DCTN2 DCTN3 DCTN4 DCTN5 DCTN6 DCUN1D5 DDB1 DDOST DDX1 DDX10 DDX17 DDX18 DDX20 DDX21 DDX23 DDX24 DDX27 DDX28 DDX31 DDX3X DDX41 DDX42 DDX46 DDX47 DDX49 DDX5 DDX50 DDX51 DDX52 DDX54 DDX56 DEK DENR DHCR7 DHX15 DHX16 DHX30 DHX33 DHX36 DHX37 DHX38 DHX40 DHX57 DHX8 DHX9 DIDO1 DIS3 DKC1 DMAP1 DNAJC19 DNM2 DNMT1 DOCK7 DPM1 DPY30 DRG1 DSC2 DSC3 DSG1 DSG2 DUS3L DUT DYNC2I2 DZIP3 E2F6 E2F7 EBNA1BP2 EDC4 EED EEF1A1 EEF1B2 EEF1D EEF1G EEF2 EFEMP1 EFHD2 EHD4 EHMT1 EHMT2 EI24 EIF2A EIF3A EIF3B EIF3C EIF3D EIF3E EIF3F EIF3G EIF3H EIF3I EIF3K EIF3L EIF3M ELAVL1 ELOA ELOB ELOC ELP1 EMC1 EMC2 EMC8 EMD EMG1 ENY2 EP300 EP400 EPPK1 ERAL1 ERCC2 ERCC3 ERCC6 ERH ERVMER34-1 ESF1 ESS2 ESYT2 EWSR1 EXD2 EXOC6 EZH2 FABP5 FAF2 FANCI FAS FBLL1 FBLN2 FCF1 FHL1 FKBP4 FKBP8 FLII FLNA FLNB FLNC FLOT1 FLOT2 FMNL2 FMOD FMR1 FN1 FRG1 FSCN1 FUBP1 FUBP3 FUS FXR1 FXR2 FYTTD1 G3BP1 G3BP2 GANAB GAR1 GATD1 GCN1 GFPT1 GLE1 GLYR1 GNAI3 GNL3 GNL3L GPC1 GPC4 GPC6 GRB2 GRSF1 GRWD1 GSTM3 GSTP1 GTF2B GTF2I GTPBP4 GZF1 H1-0 H1-10 H2AC25 H2AX H2AZ2 HACD3 HADHB HAUS1 HAX1 HBB HBS1L HCFC1 HDAC1 HDAC2 HDAC6 HDGF HDX HELLS HELZ HELZ2 HERC2 HERC5 HIC2 HIRA HLTF HM13 HMGA1 HMGA2 HMGB2 HMGN2 HMGN4 HNRNPC HNRNPD HNRNPF HNRNPK HNRNPL HNRNPM HNRNPR HNRNPU HPRT1 HSD17B10 HSPA9 ICE1 IKBIP ILF2 ILF3 ILK IMP3 IMP4 ING4 ING5 INO80 INTS5 IPO4 IPO5 IPO7 IPO8 IRS4 ISY1 ITGAM ITIH4 ITPR3 IVNS1ABP IWS1 JADE1 JADE3 JAK1 JPH1 JUN KANK2 KAT5 KAT6A KAT7 KCTD2 KCTD5 KDM1A KDM1B KDM2B KDM5A KEAP1 KHSRP KIF11 KIF23 KIF2A KIF2C KIF4A KIF5B KIFC1 KIN KLC1 KMT2A KNOP1 KPNB1 KRI1 KRR1 KTN1 LARP1 LARP4 LARP7 LAS1L LBR LCORL LDHA LDHB LEMD2 LEMD3 LENG8 LEO1 LETM1 LIMA1 LIN7C LLPH LMAN1 LMNA LMNB1 LMNB2 LMO7 LOXL1 LRCH2 LRCH3 LRWD1 LSM11 LSM12 LSM2 LSM3 LSM5 LSM6 LSM8 LTBP1 LTV1 LUC7L LUZP1 LYAR LZTS2 MACF1 MAGOHB MAGT1 MAK16 MAP1B MAP2 MAP4 MAP7 MARK3 MATR3 MAZ MBD1 MBD2 MBD3 MBNL1 MCAT MCM2 MCM3 MCM3AP MCM4 MCM5 MCM6 MCM7 MCTS1 MCU MDC1 MDN1 MEAF6 MECP2 MED19 MEN1 MEPCE MFAP1 MGAT1 MGST3 MICOS13 MIF MKLN1 MKRN2 MLEC MLH1 MLLT3 MOB2 MOGS MORC2 MORC3 MOV10 MPC2 MPDZ MPHOSPH10 MPRIP MRE11 MRPL58 MRTO4 MSH2 MSH6 MSI2 MT-CO2 MTA1 MTA2 MTA3 MTCH1 MTCH2 MTDH MTF2 MTFP1 MTFR1 MTREX MTX2 MYCBP MYEF2 MYH10 MYH14 MYH9 MYL1 MYL6 MYL6B MYLK MYO19 MYO1B MYO1C MYO1D MYO1E MYO5A MYO5B MYO6 NAA10 NAA15 NAT10 NBN NCBP1 NCBP2 NCBP3 NCLN NCOA5 NDC1 NEFL NELFE NEXN NF1 NFIL3 NFXL1 NGDN NHP2 NIP7 NIPBL NKAP NKRF NKTR NLE1 NLRX1 NME2 NMT1 NOB1 NOC2L NOC3L NOC4L NOL10 NOL11 NOL12 NOL6 NOL7 NOL8 NOL9 NOLC1 NOM1 NOMO2 NONO NOP10 NOP14 NOP16 NOP2 NOP53 NOP56 NOP58 NOP9 NOS1AP NPM1 NPM3 NSA2 NSD1 NSD2 NSD3 NSF NSMCE4A NSRP1 NSUN2 NTPCR NUB1 NUCKS1 NUDC NUDT16L1 NUDT21 NUFIP2 NUMA1 NUP37 NUP42 NUP50 NUP54 NUP62 NUP85 NUP88 NUP93 NUP98 NUSAP1 NVL NXF1 OASL ODR4 ORC1 ORC2 ORC3 ORC5 OTUD4 OXA1L P4HA1 P4HB PA2G4 PABPC1 PABPC3 PABPC4 PABPN1 PAF1 PALLD PALM2AKAP2 PALS1 PAM16 PARN PARP1 PARP12 PARP2 PATJ PATZ1 PAWR PBRM1 PCBP1 PCBP2 PCGF1 PCGF6 PCID2 PCM1 PCNA PCNP PDCD11 PDCD5 PDCD6 PDCD7 PDIA3 PDIA4 PDIA6 PDS5A PDS5B PELP1 PGAM1 PGAM5 PGK1 PHB1 PHB2 PHC1 PHC2 PHF10 PHF14 PHF2 PHF3 PHF5A PHF6 PHF8 PHGDH PHIP PHRF1 PIK3R2 PKP2 PKP4 PLEC PLK1 PLOD1 PLRG1 PML PNISR PNKP PNO1 POGZ POLDIP3 POLR1C POLR1E POLR2A POLR2B POLR2C POLR2D POLR2G POLR2I POLR2J POP1 POP4 PPIA PPIB PPIE PPIG PPIH PPIL1 PPIL2 PPIL3 PPIL4 PPM1B PPM1G PPP1CA PPP1CB PPP1R12A PPP1R3A PPP2R1A PPP5C PQBP1 PRC1 PRDM2 PRDX1 PRDX2 PRDX3 PRDX6 PREB PRKDC PRKRA PRMT1 PRPF19 PRPF3 PRPF31 PRPS1 PRR14 PRR3 PSIP1 PSMD1 PSMD2 PSMD3 PSMD4 PSPC1 PTBP1 PTBP3 PTCD3 PTPRF PTS PUF60 PUM1 PUM3 PWP1 PWP2 PYCR2 QKI QPCT QPCTL RAB10 RAB13 RAB1B RAB5C RAB6A RAB7A RAB9A RABL3 RAC1 RACK1 RAD18 RAD21 RAD50 RADX RAI1 RALA RALY RAN RAP1A RBBP4 RBBP5 RBBP6 RBBP7 RBM10 RBM14 RBM15 RBM17 RBM19 RBM22 RBM23 RBM25 RBM26 RBM27 RBM28 RBM3 RBM34 RBM39 RBM4 RBM42 RBM45 RBM5 RBM6 RBM7 RBM8A RBMX RBMX2 RBP2 RBPJ RBX1 RCC1 RCC2 RCL1 RCN1 RCN2 RCOR1 REST REXO4 RFC1 RFC2 RFC3 RFC4 RFC5 RGPD5 RGPD8 RGS11 RHOA RHOT1 RHOT2 RIF1 RING1 RIOK1 RIOX1 RIOX2 RMDN3 RMND1 RMP64 RNF6 RNPC3 RNPS1 ROCK1 RP9 RPA2 RPF1 RPF2 RPL14 RPN1 RPN2 RPP30 RPP40 RPRD2 RPS19BP1 RRBP1 RRP1 RRP12 RRP15 RRP1B RRP36 RRP7A RRP8 RRS1 RSF1 RSL24D1 RSRC1 RSRC2 RTCA RTCB RTF1 RTRAF SACM1L SAFB SAFB2 SAMM50 SAP18 SATB2 SCAF4 SCAF8 SCML2 SCO1 SCRIB SCYL2 SDF2 SDHA SDHB SEC13 SEC63 SENP1 SENP2 SENP3 SENP7 SET SF3A1 SF3A2 SF3A3 SF3B1 SF3B2 SF3B3 SF3B4 SF3B5 SF3B6 SFPQ SFXN1 SFXN3 SFXN4 SGO1 SGO2 SGPL1 SHPRH SIN3A SKA1 SKI SKIC2 SKIC8 SKP1 SLC25A10 SLIRP SLIT2 SLTM SLU7 SMAP1 SMARCB1 SMC1A SMC2 SMC3 SMC4 SMC5 SMC6 SMNDC1 SMU1 SND1 SNIP1 SNRPA SNRPD1 SNRPD2 SNRPD3 SNW1 SNX9 SOAT1 SON SP110 SPAG1 SPCS2 SPCS3 SPECC1 SPECC1L SPEN SPICE1 SPIN1 SPIN3 SPTBN1 SPTLC2 SRBD1 SRCAP SREK1 SRP14 SRP19 SRP54 SRP68 SRP72 SRPK1 SRPK2 SRPRA SRPRB SRRM1 SRRM2 SRRT SRSF1 SRSF2 SRSF3 SRSF4 SRSF5 SRSF6 SRSF7 SRSF8 SRSF9 SSRP1 STAG2 STAU1 STAU2 STIP1 STK38 STRAP STRBP STT3A STT3B STUB1 STX7 SUGP1 SUGP2 SUN1 SUN2 SUPT5H SUPT6H SURF6 SUZ12 SVIL SYF2 SYMPK SYNE1 SYNE2 TAB1 TAB2 TAF1 TAF12 TAF15 TAF1A TAF1C TAF1D TAF2 TAF4 TAF6L TAF9B TASOR TBCE TBL2 TBL3 TBP TCF20 TCF25 TECR TENT4B TERF2 TES TEX10 TFAM TFCP2 TFDP1 THOC1 THOC2 THOC3 THOC5 THOC6 THOC7 TIA1 TIAL1 TICRR TIMM23 TIMM29 TIMM50 TJP2 TMA16 TMCO1 TMED9 TMOD1 TMOD2 TMOD3 TMTC3 TNPO1 TOE1 TOM1 TOMM20 TOMM22 TOMM40 TOMM7 TONSL TOP1 TOP2A TOP2B TP53 TPM1 TPM3 TPM4 TPR TPT1 TPX2 TRA2A TRA2B TRAF4 TRAP1 TRAPPC14 TRIM21 TRIM28 TRIM4 TRIM71 TRIP12 TRIP4 TRMT1L TRRAP TSPO TSR1 TTF2 TUFM TWF1 TWF2 U2AF2 U2SURP UBA1 UBA5 UBAC2 UBE2N UBL5 UBQLN2 UBTF UFL1 UHRF1 UIMC1 UMPS UPF1 UQCR10 UQCRC1 UQCRC2 UQCRH UQCRQ URB2 USP9X UTP11 UTP15 UTP18 UTP20 UTP23 UTP25 UTP3 UTP4 UTP6 VAPA VAPB VAT1 VDAC1 VDAC2 VDAC3 VEZF1 VPS4A VPS72 VRK2 WAPL WBP11 WDR1 WDR12 WDR18 WDR26 WDR3 WDR33 WDR36 WDR43 WDR46 WDR48 WDR5 WDR6 WDR74 WDR75 WDR76 WDR77 WDR82 WDR83 WIZ WRN XAB2 XPC XPO1 XPO5 XRCC1 XRCC5 XRCC6 XRN2 YLPM1 YPEL5 ZBTB2 ZBTB5 ZBTB9 ZC3H8 ZCRB1 ZDBF2 ZFP3 ZFP62 ZFP91 ZFPL1 ZFR ZMYM2 ZMYM3 ZMYM4 ZNF146 ZNF22 ZNF24 ZNF48 ZYX ZZZ3
Column: FSB2-39-e70632-s002.xlsx-CHD5N-Gene_Name

Paper: PMC12080455 (part 1 of 4)
